Paper: PMC4086426
Source: Rummagene, which extracts columns of genes from supplementary tables. Genes are given as human symbols even where the study used another organism, and not in the table's order.

Column: v1.xml-Table_1-Putative_substrate
Genes (7): PMEL NRG1 CLTRN SCN2B FLT1 JAG1 CHL1
